Paper: PMC5148799
Source: Rummagene, which extracts columns of genes from supplementary tables. Genes are given as human symbols even where the study used another organism, and not in the table's order.

Column: jme-58-43.nxml--Gene
Caption: **Table 5**  Transcription factors enriched at days 21, 22 and 42 in chicken (Gallus gallus) pituitary glandsNKX2-2MYT1FOXC2FOXL1IRX1LHX2MSX1NPAS3NTN1OLIG3PHOX2BPOU3F1SOX8ST18TBX22VAX1NR2E1DLX1HES6LOC427656SOX10CHURC1DMBX1ESR1FOSFOXG1FOXL2HES5IRF6INHBAISL1LHX3NEUROD1NEUROG1NHLH2NR4A3NR5A1PAX6PITX1PITX2POU1F1PRRX2RAXRBPJLRFX6RHOXF1SIX1SIX3SMAD7TBX19TBX20
Genes (19): ADIRF, CASR, COL11A1, DNAH5, FAM135B, FAM3B, GPC3, MATN4, MDGA2, MOV10L1, MYT1, NALCN, NKX2-2, RNF182, SIX6, SORCS1, SOX3, TRAPPC4, UMODL1

Column: jme-58-43.nxml--TF_symbol
Genes (50): CHURC1, DLX1, DMBX1, ESR1, FOS, FOXC2, FOXG1, FOXL1, FOXL2, HES5, HES6, INHBA, IRF6, IRX1, ISL1, LHX2, LHX3, MSX1, MYT1, NEUROD1, NEUROG1, NHLH2, NKX2-2, NPAS3, NR2E1, NR4A3, NR5A1, NTN1, OLIG3, PAX6, PHOX2B, PITX1, PITX2, POU1F1, POU3F1, PRRX2, RAX, RBPJL, RFX6, RHOXF1, SIX1, SIX3, SMAD7, SOX10, SOX8, ST18, TBX19, TBX20, TBX22, VAX1
